Paper: PMC8808264
Gene lists read by software from the paper's tables and supplementary files (Rummagene). Names were converted to human gene symbols, whatever the organism studied; row order is not kept.

Column: mmc3.xlsx-S2-Unnamed_4
Caption: Supplemental Table S2
Genes (769): RNF167 EP400 BCOR CPD TARS1 CPS1 GGCX HNRNPU VCL ADRM1 SLC19A1 PLGRKT SLC7A5 SLC1A5 RPL7 SRP9 IGF2BP1 ARMC1 INSR PPIA EPS15L1 SNU13 NAA15 VPS26A H4C1 ATP1B1 HIP1 APP PSMA3 CBX5 SPTLC1 POLD1 RPL23 BAG2 MED13L PSMB2 CLCC1 HDAC2 MYSM1 PCM1 RAD23A MFSD1 DHX16 PSME3 CYC1 TMEM87B POLR2A SLC25A5 SLC4A7 MCL1 RAB9A PRKDC RNF19A SCD ATF7IP RHOB SNRPD2 YWHAE KRT18 HGS IGF2BP3 CBX3 SRSF1 HMGB2 AFDN RPS2 EIF3D FLVCR1 LDHB SLC25A24 COXFA4 HTATIP2 CPNE3 TIMM50 SRPRB RECQL FURIN RPS10 ATXN10 YES1 TBCA PACSIN3 UFD1 PGK1 SRSF3 SPART RPS13 RPS9 DDX24 FAM234A ANTXR1 UBR5 NCAPG PTMA HSPA4L S100A4 UQCRB TMT1A RPL6 COX6B1 NUDT21 TP53 TPM3 ITGA3 EEF2 HSDL1 SPRTN RPL36 RDH11 ANP32E PPP2R1A ATP5F1B NDUFB7 MINDY2 CCT7 COX7B PLXNB2 YWHAZ ABCD1 TM7SF3 CLN3 UBXN7 USP14 BRAP ANXA11 PSMD8 IGF2R GYS1 PRMT1 SLC6A9 RAB10 NPM1 CDC45 CARHSP1 TIMM8A RHOC OSMR SLC16A1 SDC2 CUL9 HSD17B7 PBRM1 PSMC5 TPI1 LMNA BCAP31 RB1CC1 AHNAK ZC3H14 AP2B1 GOLGA7 AUP1 LARS1 TUT7 VTI1A VDAC2 TCP1 ATR EIF3H ATIC MGST3 AARS1 AQP3 ZWINT ATP11A LYPLA1 DPY30 CYP51A1 SLC38A1 FARSB MBLAC2 CUL4A ATP2B4 SLC16A3 ADAM9 HNRNPF ARL8B S100P RAB35 USP25 HTRA2 SLC6A6 CUL5 SLC43A2 HSPBP1 SH3BGRL3 BTN2A1 NEXN CHAF1B TOMM40 CLIC1 BRCC3 USP33 DNAJC5 EPHA2 LTBR CBX1 LANCL1 BUB3 AKR1B1 OLR1 UBA6 RNF114 NASP ITM2B EIF3B GMPS MFN2 GPR108 COPS2 PLA2G4A OGFR XRCC6 NOAZFP PFN1 TRIM32 TGFBR1 SQSTM1 ABCC4 PFKP DNAJC21 RPL12 ZFYVE16 S100A11 PSMC1 SMC4 EPN1 PSMC4 PKN2 SERPINH1 ACO2 SLC3A2 THNSL1 GNG12 MYH9 SNAP23 YBX1 AP2M1 PPP2CB ABCB1 STOM PHGDH CD83 RNF13 ABCC5 NIBAN1 PSMC6 GORASP2 PPP2CA ATP6V0D1 MTX2 TMEM147 PSMG3 MCM6 DNAJA2 EZR COX7A2 CDK5RAP3 HSPB1 SUMO2 PABPC4 TECR DEGS1 NRAS DDI2 PTP4A1 FAF1 CAVIN1 EHMT1 ITGB1 RARS1 GTF2B PRKN USP36 DNAJA1 RAN USP5 IMPDH2 RPS15 TMSB4X SLC12A3 SMG1 TMEM59 PGRMC2 RPS20 MIB1 NGLY1 HERC4 TYMS NDFIP2 COPA SLC7A2 ITM2C NUP85 PSMA2 ANXA1 TMEM115 RABGEF1 EPPK1 PRKCD ABCF1 STIP1 AIFM1 LSS PRPF8 UQCRC2 SMC3 GK5 DNAJB12 PTGES2 CAV1 SGTA EAPP PKP4 VANGL1 SLC46A1 GSDME SDR16C5 VDAC1 SMARCE1 UCK2 UBE2M ERH CSDE1 RHOT2 STX4 DHX9 SMARCA4 ATP9A MORF4L1 ACSL4 SLC7A1 HSPA1L RPN1 UBE2T PSMA6 UBE3A TRIP4 RPL35 USP24 SHMT2 MFF ARIH1 ARPC2 SLC35B2 YARS1 COX5B PSMD10 LYN TRAF2 SLC2A1 WLS OTUD7B TAX1BP1 MTA2 COX6C USP13 PRKRA CCT3 TTF1 GART ZNF451 PIK3C2B RPL3 RPL28 CETN2 FANCD2 CD320 ATP6V0A1 BAG1 TMUB1 TUBB4B RAB11A PAGE1 MCM7 PSMD5 ZMYM3 SLC25A6 UBR4 YWHAG LDHA STK26 DHCR24 ICAM1 RUVBL2 AP2S1 NCAPD2 CD46 LRRC59 NIBAN2 RASA3 SDC1 RPS18 SLC1A3 TPD52 PGAM5 RTN3 SLC16A6 HNRNPM VCP RPS3 SKP1 RABEP1 CPNE1 ATP1A1 PRKAR2A RAB5C SUMO1 HNRNPK RP2 BIRC6 PIEZO1 SEC22B PLD1 CCDC51 PHB2 NUP155 EHBP1L1 UCHL5 RNF5 DCUN1D1 RPL37 TFRC HSPA9 YIPF4 UPF1 EIF3A PTGES3 CHCHD3 ENO1 MTREX POLR2F TMEM45A TPR RPS17 ERBB2 PPP4C H1-2 SLC30A1 RAB8A UBFD1 CYB5R3 RPL27A SKIC2 NSFL1C RPL14 SCAMP3 ATP13A1 ABCF3 EPS15 TMEM192 UBE2G2 ATP6V0A2 SAR1A VDAC3 PSMA5 ITGB5 KRAS PTTG1IP RAB13 PLPP3 CSPG4 CLPTM1 MBD3 FYN PRKAR1A SND1 CAPZB YME1L1 VPS13A CCDC127 HNRNPC VARS1 SDHA KATNAL1 BIRC2 ANKFY1 TRAPPC5 CMIP EPRS1 DNAJB2 UBE2N COX4I1 LAMA1 BST2 SERP1 NOP14 GNG5 RPL9 DLST AZIN1 CKS2 SF3B2 CXCR4 FLOT1 GNAS TXNL1 TCEAL4 UBA3 EIF3E PEG10 ZPR1 TXNDC17 MMP15 SFN MORC3 FN3KRP LEO1 HSP90AB1 CD151 JAK1 HSPA4 SLC4A2 INTS7 ABCB6 ANKRD13A WRNIP1 TANK UBR2 YWHAB CCAR1 CUL1 SEC62 UBE4B PSMC2 BTAF1 CDYL DNAJC13 TOM1L2 CKB ODR4 NONO CCDC50 NACA ARMC6 GTF3C3 FIS1 SSBP1 VAMP8 AIMP1 PCNA TRABD CHIC2 CYB5R1 LGR4 EIF4A1 TNIP1 SRSF7 MTX1 EMC8 TDP2 TIMM8B S100A6 EGFR IDE XPO1 RPL24 CLTA RPL19 TUBB HSPD1 LAGE3 MPZL1 ABCC1 RABEP2 KIDINS220 ERGIC3 SLCO4A1 DNAJC11 TRIM28 TXNIP IMPA2 GPRC5C HSPA8 SLC43A3 CCT6A ACTR2 ATP6AP2 SMC1A DNAJB6 CCT8 LAPTM4A PSMD7 SUPT16H WWP1 PSMD2 RAD23B ATP5ME HUS1 NIFK CISD1 EIF4A3 TCAF1 GCN1 ABCG2 VAT1 EML3 GHITM ADAM10 XRCC5 RWDD4 PSMB5 RPS12 GMNN ADGRG1 OSTM1 PRDX6 RABAC1 SLC27A2 PDCD6IP ARL8A TMEM87A RPSA RANBP2 AAAS FASN CYCS LAMTOR1 TELO2 TNFRSF10B SLC25A11 RHOT1 DDR1 YIPF3 MSN CMAS IL1RAP RNF185 PSMD1 ALDH3B1 LMBRD1 GNGT1 DCAF6 ATAD1 UBAP2L TBC1D15 RPL30 CAD ANXA6 TOMM20 RAD18 ABCC2 MPHOSPH8 PLLP STAM SLC38A2 ACOT13 PRDX1 TOM1L1 SLC20A1 RRM1 VIM RPL4 DPM1 HSP90AA1 UIMC1 RBBP7 SRP14 MCM3 VAMP7 SLC39A6 DDR2 REEP5 RNF213 IFNGR1 H1-5 SDC4 RAB1A HAT1 GNA11 MET CUL2 RPS3A MAP4K4 DDB1 FANCI GINM1 THOC2 PSMA4 OGT LTA4H RPL5 RMDN3 EMC7 SCAMP1 KPNB1 DAG1 ABHD17A SCAMP2 HK1 HM13 SIRT1 LITAF MOSPD1 WIZ UBXN1 PRDX3 EMG1 SEC31A CPT1A TUBA4A POR ABCF2 FH TOMM5 SLC12A4 RPS7 CALR SLC39A14 MFN1 USP7 STAM2 TOM1 HPD DNAJB1 SYS1 AHCY RPL18A ATAD3A FAF2 SFPQ HUWE1 LRBA NDUFB6 PSMD4 TMPO PSMA1 TIMM13 RPS15A STEAP4 RPL10A PMAIP1 TPD52L1 RPL7A ALDH9A1 HERC2 GEMIN4 CDC42 TMEM230 CCT2 RAB7A BASP1 CD44 YWHAQ NDUFA8 PIP4K2A CCT5 APEX2 SLC29A1 ATXN3 MAP2K3 SLC25A3 ALDOA APOO TOMM70 PCBP1 CLTC SNAP25 GNAI3 PDHA1 TIMM9 GPRC5A CD9 PHB1 CNNM3 UBA1 TAP2 FDPS DDX39A
